Gene lists read by software from the paper's tables and supplementary files (Rummagene). Names were converted to human gene symbols, whatever the organism studied; row order is not kept.

Genes (8): ATP5PF F10 F2 F3 F5 F7 F8 F9
Column: v1.xml-Table_1-Formulation

Paper: PMC3840055
